Paper: PMC9822106 (part 42 of 178)
Source: Rummagene, which extracts columns of genes from supplementary tables. Genes are given as human symbols even where the study used another organism, and not in the table's order.

Column: pcbi.1010761.s009.xlsx-Endo_GEMs-V4663
Genes (22): BAMBI, NFATC2, TBC1D25, ZNF546, SLC16A3, ACCS, INPPL1, HELLS, ITGB6, METTL15, ATP6V0A2, CKLF, EML2, GKAP1, CDK5R1, HEATR3, CXCR6, POC1B, CREB1, CCND1, METTL8, C1orf54

Column: pcbi.1010761.s009.xlsx-Endo_GEMs-V4664
Genes (27): SPTBN1, THAP7, DEFB1, NFKBID, ARHGAP19, ZNF124, TRIM35, MSRB1, LAG3, TGFB3, CAPS, ALOX5, IER5, GPALPP1, RNGTT, SCN3B, H4C5, LETMD1, F8A1, RBP7, ZNF567, ARHGEF40, KCNK6, RNF122, ADAMTS1, MYB, IFIT1

Column: pcbi.1010761.s009.xlsx-Endo_GEMs-V4665
Genes (26): HMGCR, PFN2, RASSF7, ZNF841, STXBP4, C2CD3, FRY, ARRDC4, LRRC25, EAF2, STK36, MAN2A1, RNF6, MIA2, PLEKHA1, EIF5A2, MACIR, COL4A2, JMY, ALDH3B1, TMTC2, CCL13, GMFB, HEY1, ZBED6, WDTC1

Column: pcbi.1010761.s009.xlsx-Endo_GEMs-V4666
Genes (23): RAP2C, MAP3K14, NBPF3, ARHGAP11B, CBFA2T3, SYNJ1, TCEANC2, LCAT, MACIR, TBC1D15, USP18, MGST1, EPS8, H1-4, BRAF, R3HDM1, IFNG, SLC43A2, OASL, CCDC144A, ZNF527, FCF1, USP35

Column: pcbi.1010761.s009.xlsx-Endo_GEMs-V4667
Genes (26): IRF8, CCL11, VMAC, ZC3H10, TRIM33, PTGS2, USF3, CTDP1, CLEC10A, CRKL, PLAT, PHLDA2, RAB3GAP2, MAP7D3, RNASEL, CAPN12, PXDN, ITPRIPL1, SLC4A8, TMCC3, BBIP1, POMC, UBE2S, OPN3, ARHGAP25, ZNF557

Column: pcbi.1010761.s009.xlsx-Endo_GEMs-V4668
Genes (27): RSAD1, SHLD1, PDZK1IP1, LGALS1, XRCC4, FGF4, APOC1, PECAM1, CHI3L1, ATP10A, TBC1D9, ABCB7, GPCPD1, ZBTB49, RAP1GAP2, C21orf91, GNB4, GMEB1, RAB12, CCDC141, APAF1, IFFO1, VMO1, CEP126, SESN3, IL33, KCNJ2

Column: pcbi.1010761.s009.xlsx-Endo_GEMs-V4669
Genes (24): EPC2, ZNF117, EPB41, CMTR1, SLFN12, KIF20B, ADHFE1, MLLT11, WDTC1, TRAF5, FBXO31, FMNL3, ZFR, MYOM2, ADCK1, PSCA, ASPHD2, DTNBP1, H1-0, HSDL1, SATB1, NOTCH2, PHKG1, BCAS4

Column: pcbi.1010761.s009.xlsx-Endo_GEMs-V4670
Genes (25): NPIPB5, RNGTT, NBPF3, KLHL21, TP53INP2, ABCC10, PID1, CHUK, DHX8, CRACR2A, DUSP2, PROCA1, IER5L, CH25H, JADE2, MTMR6, TGFBI, SPATA20, CD55, FCRLB, IL4R, FAP, PTAR1, DMAC2L, FOXP4

Column: pcbi.1010761.s009.xlsx-Endo_GEMs-V4671
Genes (24): VAMP4, MORC3, LIN37, NRG1, ARHGAP26, ZSCAN12, TNC, PIEZO2, SCAPER, RCBTB1, CABLES2, MALL, ENPP4, KDM7A, SF3A2, IFI30, HCFC1, BPIFB1, SPATA2L, TIE1, FHIP1B, PRRT3, HSPB1, TCN2

Column: pcbi.1010761.s009.xlsx-Endo_GEMs-V4672
Genes (25): FHIT, MPZ, NAPEPLD, PGD, UTY, AGAP4, TNRC18, DOCK11, F5, CYBRD1, CD96, FAXDC2, NPIPB4, ZBTB39, CCDC186, TBX1, GSPT2, MAST3, KIDINS220, LIPE, INPP5B, FAM53C, NCOA2, PIK3AP1, TSPAN7

Column: pcbi.1010761.s009.xlsx-Endo_GEMs-V4673
Genes (27): ZC2HC1C, EBI3, LAG3, EML2, ENC1, MED1, GAB1, VPS50, ZRSR2, HRH2, CACNB1, CTSK, ULK4, RLF, DYRK1A, PAQR3, CENPW, PABPC1L, CREM, L3MBTL3, UVSSA, SEC23IP, NLRC4, PARD6A, MYLK, SCGB1A1, CEP78

Column: pcbi.1010761.s009.xlsx-Endo_GEMs-V4674
Genes (24): CXCL6, IL1R1, ZNF568, TNNT1, MRPL10, VPS11, ECM2, CD200R1, SDC2, TSHZ3, H2AC6, CAV1, TMEM131L, ALDH1A3, COL1A2, USP11, AP4B1, SLC26A2, ABCD1, INO80B, TMEM144, TCL1A, SLC15A4, TUBB2B

Column: pcbi.1010761.s009.xlsx-Endo_GEMs-V4675
Genes (29): HIC2, CDADC1, TNFSF15, RAB13, KLF8, CPEB3, DGAT2, SDCBP2, PRIMPOL, ABCB1, TAPBPL, CD74, CDK13, PAEP, DYNLT2, STC2, OASL, STK39, PYGL, VPS50, DNAAF9, LIPE, ARHGAP19, SEMA4A, FABP5, ELF4, BLTP3A, LMCD1, TPRG1

Column: pcbi.1010761.s009.xlsx-Endo_GEMs-V4676
Genes (27): ZNF211, ANGPTL4, TMEM131, FLT4, SORT1, SLC9A9, RAB39B, NUDT19, CSTA, PHACTR4, CST6, PCSK5, CHMP6, FGFBP3, TXNIP, CDC42EP4, UBQLN2, ARSB, C5orf22, GNLY, ASTE1, TRIQK, CHD3, PHF7, ZNF879, LHPP, ODAD3

Column: pcbi.1010761.s009.xlsx-Endo_GEMs-V4677
Genes (22): LCE3D, SIK3, SLX1A, TCF4, SORT1, ZBP1, CPM, SPIDR, KRT13, CPLX1, OTUD3, CWC22, EPC2, OLFML2B, NT5C3A, AJM1, USP35, GRAP2, C1GALT1, SHISA2, MEST, SNX22

Column: pcbi.1010761.s009.xlsx-Endo_GEMs-V4678
Genes (25): DOCK5, TNF, SGSM2, PABPC1L, NUAK2, NR2C1, RSAD1, ACP6, SSX2IP, KIAA0319L, MAPDA, ZNF527, MTHFSD, ODAD3, PTCH2, IKZF5, KRT16, ZNF480, PDE2A, B3GNT7, C2CD2L, DFFB, MS4A2, SNAI1, AKR1C3

Column: pcbi.1010761.s009.xlsx-Endo_GEMs-V4679
Genes (27): AKAP10, TMEM131, CREB5, CCL11, BMF, RARRES1, NVL, SRGAP2B, S100A12, NDE1, UBR4, CDKAL1, GEM, PDK3, PLPPR2, STRADB, ZNF256, TRIM52, LPAR2, CSTB, UBE3D, SLC2A4RG, PPP2R5E, ARHGAP25, MXD1, THAP7, TARS3

Column: pcbi.1010761.s009.xlsx-Endo_GEMs-V4680
Genes (20): ARHGAP25, TACSTD2, IL9R, GCNT1, CYB561D2, BRD9, AMY2B, SLC27A3, PDP1, HERC3, XKR8, CPAMD8, KCNMA1, SULF1, SELP, TAMALIN, H4C3, NIPBL, ANGEL2, EPCAM

Column: pcbi.1010761.s009.xlsx-Endo_GEMs-V4681
Genes (27): PIK3CD, AGO4, WDR7, KMO, ARPIN, RRAGB, ARHGEF3, ATP6V1E2, ZNF426, QSOX1, GTF2H2C, LBH, SNAI1, HILPDA, FAM117A, SDCBP2, C12orf60, RIC8B, PPP1R14A, OXNAD1, SP2, TRAF3, TTPAL, ENPEP, BTLA, GPR82, CBFA2T2

Column: pcbi.1010761.s009.xlsx-Endo_GEMs-V4682
Genes (22): CDK6, SERINC5, SAP30, SGMS2, ZBTB33, TAF8, FCRL6, ACKR3, MAGEH1, HS3ST1, GABARAPL1, PDGFRA, APOL3, MYO15B, SLCO2A1, PDE7A, CCDC102B, IVNS1ABP, APOM, WIPF3, HSPB8, YY2

Column: pcbi.1010761.s009.xlsx-Endo_GEMs-V4683
Genes (23): LILRA2, FYCO1, ZNF554, ZBTB33, ELF3, EMCN, LYST, APOBEC3C, TGFBI, NLRC3, PHC1, TRIM41, PHLDB3, C1GALT1, TENT5C, EID3, FCGR2A, ATP6V1B2, TANGO6, FCSK, NUP107, KRT86, ZCCHC2

Column: pcbi.1010761.s009.xlsx-Endo_GEMs-V4684
Genes (24): FCGR2A, NCK2, PLAC8, CDKN2A, ZRSR2, CMTM8, ZNF273, GTSF1, TMCC3, AP3M1, CEP135, SLFN11, BLTP3A, SLC39A8, CDYL2, DYRK2, OMA1, SMCO4, LRRC75A, TCAP, TCEANC2, TRIQK, KRT5, UNKL

Column: pcbi.1010761.s009.xlsx-Endo_GEMs-V4685
Genes (28): TSGA10, GBP5, RASA2, CDHR3, ACKR4, SPAST, VAMP4, SERPINF1, PCED1B, CCDC30, SELL, PDP2, NINL, SP4, UCN, PHTF1, C2CD4B, PCNX2, RTP4, F3, ZNF703, ENG, FFAR2, BTK, MPZL3, ARSA, SOX4, ZFP82

Column: pcbi.1010761.s009.xlsx-Endo_GEMs-V4686
Genes (23): PDPN, UBAP1L, NR1D2, DENND4B, ABCC1, NDRG2, DENND2D, MTMR10, MMD, RGS1, DYRK1B, ZNF182, SELENOM, SEC16A, ITGB6, CCRL2, SNX13, DUSP14, TNIK, CD8A, WDR89, MILR1, RBM43

Column: pcbi.1010761.s009.xlsx-Endo_GEMs-V4687
Genes (23): DEPDC5, MYEF2, SCYL3, PRCP, ACOT7, TAS2R14, ADGRF5, TIRAP, ZNF8, SFN, E2F5, MT1X, CHCHD6, GNLY, NRF1, GABARAP, VHL, C1orf21, NUPR1, CXCL16, RARRES1, PDGFA, LRCOL1

Column: pcbi.1010761.s009.xlsx-Endo_GEMs-V4688
Genes (24): HOXD8, KCNJ8, IKZF3, MMP10, TSPAN13, ZNF585A, ARL8B, BRICD5, ZNF184, BCAT1, KPNA2, DISC1, RP2, LRRC69, IFI44, NSUN3, PAQR8, C18orf32, CD2, PEX26, DENND2D, GM2A, HYPK, BOLA2B

Column: pcbi.1010761.s009.xlsx-Endo_GEMs-V4689
Genes (20): TCEAL9, ZNF320, ACP6, GATA2, ARSD, ZFC3H1, NCALD, C9orf72, MATN2, DCUN1D1, GZMH, DHRS3, U2AF1L4, CHMP6, AMT, LYPD3, NAIF1, MDFIC, DPEP2, FAM217B

Column: pcbi.1010761.s009.xlsx-Endo_GEMs-V4690
Genes (25): SUGP2, MRPL38, NRROS, GAPVD1, LIX1L, ZCCHC2, SLC51A, LST1, C2CD3, KLHDC1, HSPBAP1, FCHO1, PTPRE, NFKBIA, SAXO6, SLC25A53, PAGE2, ITGA9, FHIP2B, ACCS, SLITRK4, GGT5, SH3YL1, PLPP3, CXCL16

Column: pcbi.1010761.s009.xlsx-Endo_GEMs-V4691
Genes (26): ABHD18, NACC2, UBXN2B, ZXDA, MORC3, ZSWIM6, NEIL1, JUP, NHLRC4, EPHA2, SUSD1, WHRN, GAB3, KRT6A, NEIL2, OSBPL11, SOAT1, BBS2, TRAPPC9, H2AC8, DCAF1, CPLX1, PHLPP2, FICD, SAA1, TGFB3

Column: pcbi.1010761.s009.xlsx-Endo_GEMs-V4692
Genes (23): SEC16A, RFESD, REC8, CLK4, CAVIN1, IFIT1, ARMH3, ADAM19, ZNF440, FIZ1, ZNF75A, SUMO4, ZNF687, SECTM1, ACAP3, ZBTB24, GRK3, DNAJC16, KCNQ1, KLRC2, TNFSF12, TMEM267, MT1G

Column: pcbi.1010761.s009.xlsx-Endo_GEMs-V4693
Genes (23): SULT1A3, AKR1C1, TATDN2, GDPD5, TSPYL4, PHC3, LY96, ARL11, MAP3K14, GPATCH2L, NOTCH2, NSUN5, RNF39, MXRA5, SAXO6, EIF2AK3, ENPEP, DENND11, RAPGEF6, COL5A2, DMXL2, RPS27, AUTS2

Column: pcbi.1010761.s009.xlsx-Endo_GEMs-V4694
Genes (25): SZT2, CTSD, AP1M1, IKBKB, BEX5, TTPAL, AREG, TNFSF10, TBC1D9, XPO6, TUBB2B, OMA1, RASSF7, MYLK, DES, DDI2, CCDC30, R3HDM1, TSLIG3B, CHMP6, S100A12, SLC16A11, PRPF39, DPT, JCHAIN

Column: pcbi.1010761.s009.xlsx-Endo_GEMs-V4695
Genes (24): MPZ, TAF4, NSUN6, ZCCHC8, ZNF432, NUDT19, VPS39, PUM2, TGFB3, NLRC5, EBI3, FAM24B, SLCO4A1, ZBTB33, GNG2, TFEC, ST3GAL5, ANGPTL4, SPARC, DAPL1, CTSD, REL, OLFML2A, SMIM5

Column: pcbi.1010761.s009.xlsx-Endo_GEMs-V4696
Genes (23): GABBR1, ZMYM6, ALDH3A1, UXS1, OTULIN, SFRP1, TTPAL, EPB41L3, ZNF839, FOXN2, ZKSCAN2, ACSL6, ERCC6L2, SLC2A1, AGO3, UVSSA, TRUB1, C11orf71, MIA2, KCTD18, ZNF304, RNGTT, CLEC16A

Column: pcbi.1010761.s009.xlsx-Endo_GEMs-V4697
Genes (28): FGF4, FAM167B, LILRA2, JARID2, ZNF266, ERN1, C11orf71, RSAD2, RASGRP4, CRISPLD2, ETV3, FAM76B, NIBAN1, CRIP2, CMTM4, CPT1A, CMTM8, AP3M1, CD8B, KRABD5, CCL7, DCUN1D1, CDC14A, PATZ1, USP6, AARSD1, VPS33B, ATAD2B

Column: pcbi.1010761.s009.xlsx-Endo_GEMs-V4698
Genes (26): CLIC3, ZNF384, IL1RAP, SLC23A2, HYAL2, KLK11, NFE2, SLC35E2B, ING5, ARMH3, PLEK, TRAPPC8, POC1B, OPRM1, C1QB, RXRB, SMIM8, KAT8, SOWAHD, SERINC5, SPP1, RNF113A, SFRP2, XKR8, LYPLAL1, BRF1

Column: pcbi.1010761.s009.xlsx-Endo_GEMs-V4699
Genes (27): SYMPK, BICD1, JAM2, CD24, CDC14A, CLDN4, SPIN2B, SFXN5, MACIR, APOM, TMEM116, AP4S1, ZNF585B, CCL4, H2BC21, GBP3, TRIM46, SEC24C, SERF1A, TMEM144, RFESD, FHIP1B, AKNA, IGSF22, CMPK2, SDC1, GAPVD1

Column: pcbi.1010761.s009.xlsx-Endo_GEMs-V4700
Genes (26): PILRB, PCDH9, RALGPS2, NFATC2, TRMT13, CXCL6, STAT5B, HIGD1B, MICU2, SNX30, SFN, SAMSN1, TOB1, ABCA1, RTKN2, EGLN1, LETM2, LRG1, MEFV, CUL3, TRIM73, BTK, NECAP1, HBA1, L3MBTL4, ZNF700

Column: pcbi.1010761.s009.xlsx-Endo_GEMs-V4701
Genes (29): STAMBPL1, PTGS1, ZNF280C, ZNF345, KRT7, CGAS, RIGI, CCL3, GTF2IRD2, RGS2, EP300, CD69, CYP3A5, LRRC17, MYEF2, SCGB1A1, PTHLH, ZNF439, DST, APBB3, CEP85L, C11orf21, SPON2, ADCY7, SOCS5, GTF2IRD2B, NACA2, KDM6A, ELN

Column: pcbi.1010761.s009.xlsx-Endo_GEMs-V4702
Genes (21): FBXO28, MED14, CEP295, TMEM80, TCP11L2, HVCN1, DDX60L, ACP5, GADD45B, LRRN3, LGALS3, EDEM3, SLC35E2B, S100A13, DENND2D, ZNF407, PRH1, QTGAL, PITPNM2, DENND6B, ADAMTS1

Column: pcbi.1010761.s009.xlsx-Endo_GEMs-V4703
Genes (20): BLOC1S6, SORD, NUDT17, PRR14L, ZNF641, MYL5, SETDB1, SBF1, RSKR, VMAC, ATP10A, CCL3, AMPD3, BRD1, ARHGAP19, ADCY7, ZNF329, NAP1L2, AUTS2, AP1M1

Column: pcbi.1010761.s009.xlsx-Endo_GEMs-V4704
Genes (25): BACH1, MCM5, SLC8A1, DIS3L2, CPD, POSTN, KBTBD3, ZBTB33, SMYD4, VPS39, SPINK5, CCL19, METAP1D, OSBPL11, GPM6B, SCGB3A1, BASP1, FAM8A1, PAK1, ZNF589, PLXDC1, MYL9, OSBPL5, HIVEP2, NINL

Column: pcbi.1010761.s009.xlsx-Endo_GEMs-V4705
Genes (24): PRDM8, TBC1D25, KDM6A, EIF5AL1, PI16, ASS1, CREB5, FOXJ3, CYTL1, ZNF641, GSTM3, BCL2L14, LRIF1, TESC, DPY19L3, SYNGR1, AMIGO2, PDP1, PIGR, STMN3, SYK, RPL7, PIK3CG, IRAK1

Column: pcbi.1010761.s009.xlsx-Endo_GEMs-V4706
Genes (25): LYNX1, KRT80, LEMD3, SLC2A4RG, NAP1L5, TTBK2, TNNC2, GADD45G, ERAP1, LRG1, SERPINB8, ATF5, GPX1, MBTD1, NATD1, OSBPL7, TNFSF4, TAF1A, SERPINB5, CWF19L2, EAF1, KLHDC1, TGM1, ERMAP, APBA2

Column: pcbi.1010761.s009.xlsx-Endo_GEMs-V4707
Genes (23): STX3, HIP1R, RAP1GDS1, NBAS, HSH2D, MED17, POLR2M, ATP6V1E2, C2CD5, MAP1A, FPR2, POU2AF1, PRKCA, ZNF43, PDIK1L, SPNS2, TP53INP1, TMED5, CFB, CMTM4, ENTPD1, CXCL16, ERRFI1

Column: pcbi.1010761.s009.xlsx-Endo_GEMs-V4708
Genes (23): ZNF692, TBPL1, IL6R, NLRP12, SLPI, RDH5, SERINC5, TAPBPL, FCHSD1, PATJ, ABHD15, PLPPR2, PIP5K1B, DZIP3, GCH1, PATL2, SMG6, TBL1X, POLR1F, AMZ1, PTPRN2, ING1, GNG7

Column: pcbi.1010761.s009.xlsx-Endo_GEMs-V4709
Genes (23): PDE7A, HEMK1, ECM1, HSF4, ARRDC2, DENND6A, ANGPTL2, MYL11, TPCN2, R3HCC1L, TK2, FAM162B, MPRIP, EPB42, IL3RA, TP53I11, RCBTB2, MSRB1, DMGDH, DEPDC5, SLITRK4, RANBP10, APOOL

Column: pcbi.1010761.s009.xlsx-Endo_GEMs-V4710
Genes (26): BAHD1, ERCC5, NBPF10, ZNF597, U2AF1L4, SLC16A3, SOCS7, AQP1, ZNF793, CD69, GTF2B, KDM6A, SLC30A7, SELL, HK2, CHRNA1, PADI4, CLEC4D, COL5A3, KCTD12, LRCOL1, MR1, SLA2, TRMT1, RCN3, TEP1

Column: pcbi.1010761.s009.xlsx-Endo_GEMs-V4711
Genes (27): SNX13, PRR14L, CMTR1, BCAS4, ZNF564, C19orf33, LILRB3, TMEM33, EXOC2, TTC38, RMDN2, ZNF230, RHOU, IGF2R, THBS2, MFHAS1, GPR183, IKZF4, IGFLR1, LRRC28, APOBEC3F, ZNF502, GZF1, IL7R, DYSF, TRIB2, CKM

Column: pcbi.1010761.s009.xlsx-Endo_GEMs-V4712
Genes (23): XPO6, DGKE, MCAM, CPQ, RFWD3, PCOLCE, DAPP1, ABR, SRCAP, THAP7, ZNF773, ICOSLG, KIF21B, CD1D, RPP21, ARHGAP18, ZNF74, KIAA0319L, OTOA, ZNF280D, TFDP2, UAP1, ZNF266

Column: pcbi.1010761.s009.xlsx-Endo_GEMs-V4713
Genes (22): FOLR3, ADRB2, CAPN12, CD244, EIF5A2, TNIP3, MOB1B, ZFP14, ADM, MX2, ANKH, VPS50, IL13RA2, OLFML3, PRKCQ, NATD1, KCNK6, TTC13, ARHGAP26, MED26, P2RX1, CLDN5

Column: pcbi.1010761.s009.xlsx-Endo_GEMs-V4714
Genes (26): NCK2, CENPW, SIK3, STRADA, CATSPER2, POLR2M, NAALADL1, TIAM1, VMO1, MIGA2, IL13RA2, OXNAD1, RPTOR, GPR146, C2orf42, YOD1, F5, OASL, ZDHHC2, EML4, HCAR3, PRDM1, ZNF385A, KRT18, APOBEC3H, PSD4

Column: pcbi.1010761.s009.xlsx-Endo_GEMs-V4715
Genes (26): NRP1, ZNF28, RFXAP, FKBP15, FBRS, SAMD1, DDX60L, MCPH1, KDM2B, BRWD3, ABCC10, GNGT2, USPL1, CXADR, C17orf67, ENGASE, GPR84, ENO3, PTGDS, CA13, ZNF821, AP1S2, STAM, SYP, INPP5B, MAP3K12

Column: pcbi.1010761.s009.xlsx-Endo_GEMs-V4716
Genes (21): SPMIP4, ZNF526, ZNF799, IL4I1, ARAP1, SLC23A2, TMT1A, ATP13A2, CHMP7, LRFN1, CTHRC1, ENPP2, SNX29, BACH2, INPP5K, C19orf47, NUP214, SLC2A6, SPG11, HELZ2, GPAT3

Column: pcbi.1010761.s009.xlsx-Endo_GEMs-V4717
Genes (23): CEP120, CXCL11, ZFYVE27, LRRK2, CWC22, RCN3, ARHGEF26, MANBA, TTBK2, RND3, ACP6, UVSSA, ZNF684, ATXN7L1, TRAPPC14, ANXA3, GNG4, NF1, APOBEC3C, COLEC12, ZNF426, KCNE1, SLC46A3

Column: pcbi.1010761.s009.xlsx-Endo_GEMs-V4718
Genes (25): PSCA, ABCB7, CAMK1D, KRT78, ZBTB49, SCGB3A1, CHML, CFL2, ZCCHC2, ETV7, JCHAIN, DKK3, KLHL12, MDK, LRRC69, FDXACB1, CCDC142, ZHX3, POLK, RRAS2, CPNE5, RBP1, ZNF550, LILRA4, C12orf76

Column: pcbi.1010761.s009.xlsx-Endo_GEMs-V4719
Genes (22): KBTBD8, OMD, CLEC7A, IFIT3, NFYA, H2AC20, GM2A, TRAK2, PARP15, RALGPS2, KRT1, GBP3, CEP135, C19orf38, MGST2, PMEPA1, CLCN5, MPZL3, TADA2B, SLCO2B1, XYLT2, CCDC7

Column: pcbi.1010761.s009.xlsx-Endo_GEMs-V4720
Genes (25): GTSF1, MS4A6A, RFWD3, ACER3, CPVL, SCYL3, SLC46A3, FAM111A, UPP1, YOD1, TTYH3, POGK, IER5L, TNFSF15, ZNF646, APOOL, CLOCK, THAP12, OLIG1, ATP8B2, FZD10, HOMER1, ZNF182, H4C3, SMG7

Column: pcbi.1010761.s009.xlsx-Endo_GEMs-V4721
Genes (27): RETREG1, GADD45A, ZNF683, MNT, MME, ZMYM5, PDZD8, CD83, TRAPPC2, KIAA0513, STX11, SMARCD3, ZNF217, MT1M, TNFSF8, PPP1R10, LAMP3, TDRD7, IL36RN, HILPDA, FPR2, UNK, ZFP62, ZNF880, CLMB, ALDH2, TNRC6C

Column: pcbi.1010761.s009.xlsx-Endo_GEMs-V4722
Genes (23): MMP19, LAG3, CCDC80, VILL, AK9, ZHX2, SLC38A9, ZNF587, SCLT1, NPPC, NAIF1, STRIP1, APLN, UCHL1, H3C10, SERPINF1, NPC2, CDKAL1, ZSWIM1, HPSE, LATS1, FAM117A, PXK

Column: pcbi.1010761.s009.xlsx-Endo_GEMs-V4723
Genes (25): DHX34, RELN, HDAC10, TIRAP, HTT, ALDH3B1, SAP30, ETV1, VPS39, ZNF101, PRKCB, RHOU, APOBEC3D, H4C3, ANGPT2, METTL18, GPR65, SRPX, COL17A1, MAN2A2, TCEANC2, C20orf204, METTL22, CAPS, PYGO2

Column: pcbi.1010761.s009.xlsx-Endo_GEMs-V4724
Genes (27): CLSTN3, SLC30A1, KIAA0586, HDAC4, CHRNA1, CHMP6, TMSB15B, PGAP3, ZNF382, CCRL2, ZEB2, ADAP1, CLMN, F3, NPL, RAB2B, SRD5A3, ALPK1, JADE2, POU3F1, PHF7, SESN1, NEK7, ADAM12, FHIT, ODAPH, RHOT1

Column: pcbi.1010761.s009.xlsx-Endo_GEMs-V4725
Genes (22): SULT1B1, CISH, GALNT6, PYGL, SERTAD2, C2orf69, ADAMTS10, CSF2RB, CBLL1, ITPK1, ARL14EP, IL17RA, ZNF786, PHF7, TBXAS1, JMJD6, LRRC8B, LILRB1, IRAK4, GDF15, TLR1, FRMD8

Column: pcbi.1010761.s009.xlsx-Endo_GEMs-V4726
Genes (23): TTLL4, GDPGP1, KMT2D, SUPV3L1, RABL2B, STAM2, POFUT2, TYK2, IKZF4, EME2, DGKE, FEZ1, ZNF432, PUS7L, DENND2C, MPZL2, RHCG, ZNF441, NUAK2, NCOR2, SLC38A7, NBPF10, ZNF117

Column: pcbi.1010761.s009.xlsx-Endo_GEMs-V4727
Genes (24): SUGCT, BICRAL, ZFYVE26, CDK5R1, DHX58, ABHD2, KAT6B, KMT5C, CDK6, RNF122, BRD10, PCED1A, KIZ, LPCAT2, SLC25A38, HELZ, SLC35E3, S100A14, NECAP1, CLEC4A, CCNB2, CDKN2AIP, ZNF155, VCAN

Column: pcbi.1010761.s009.xlsx-Endo_GEMs-V4728
Genes (27): IRAK1, COG1, TRAF5, PDE7A, ZNF184, NOMO3, BACH2, GRN, ZNF880, XPO4, MLLT6, GZMB, LHPP, S100P, VPS13B, ZNF398, HPS3, MZB1, TMEM154, ETFBKMT, TUBD1, EGLN3, SRGAP2, ZMAT3, SIGLEC7, ACAA2, MCM3AP

Column: pcbi.1010761.s009.xlsx-Endo_GEMs-V4729
Genes (21): GCA, HAVCR2, CMPK2, LMTK2, SERINC2, KLF10, SEL1L, ZNF100, IGFBP6, SLC9A6, HYCC2, GJB2, SLC38A12, POLR3A, NKG7, GPNMB, SLC10A7, GFOD1, RELN, MED17, CLMN

Column: pcbi.1010761.s009.xlsx-Endo_GEMs-V4730
Genes (24): NPIPB5, OSGIN2, SLC7A11, XPNPEP3, APOL1, WDR7, PDE6B, ATP10A, ANKRD37, PIGA, BEST1, TOP2A, HDDC3, AGR2, LRP1, CD180, ZFP90, USP25, ASAH1, FANCA, EMB, SLC40A1, GPR162, ULK4

Column: pcbi.1010761.s009.xlsx-Endo_GEMs-V4731
Genes (22): IRAG2, SLC15A4, OTULINL, DHRS3, ZNF786, CIDEB, CHML, SRBD1, KCNE3, TMSB15B, FAM162B, RC3H1, ATF7IP2, RIC8B, MTF1, CLEC2D, PDGFA, RASA4, KDM2B, FUCA1, OTULIN, C6orf47

Column: pcbi.1010761.s009.xlsx-Endo_GEMs-V4732
Genes (26): ICOSLG, IL1RN, ADAM19, PURB, TNFAIP6, TTN, NPIPA1, H2BC5, TNFRSF21, DENND2D, STAMBPL1, TRAFD1, MCM3, SFMBT2, BNIP3L, MRE11, EGFL7, AMPD3, LMO7, S100A8, ZBED5, HECA, AFF1, RP2, GCC1, LYST

Column: pcbi.1010761.s009.xlsx-Endo_GEMs-V4733
Genes (21): MTMR1, COL17A1, AKR1C1, RDH5, ZNF142, OLFML3, BANP, DDIT4, KLHL20, LDLRAP1, KRT14, MLXIP, RTP4, TCFL5, TSLIG3C, FEM1B, CD38, ARHGEF11, IL6, POC1B, RBBP5

Column: pcbi.1010761.s009.xlsx-Endo_GEMs-V4734
Genes (25): NBPF19, PYROXD2, CWF19L2, TMEM209, RGS3, NAALADL1, STRADA, FAM228B, TAF1A, ZDHHC20, NKAPD1, ZCCHC24, SETD7, SAMD4A, GNG2, MILR1, ZGLP1, DNAJC27, CLDN4, TIFA, RARRES1, CCDC180, CHUK, CHN1, STX1A

Column: pcbi.1010761.s009.xlsx-Endo_GEMs-V4735
Genes (25): MFHAS1, P2RY11, PHKG2, LY75, ZNF500, VEGFA, ZSCAN26, ZNF324, SRBD1, IL1RAP, RGS1, TASL, ZSCAN12, NAP1L2, VPS9D1, LETM2, SPRR3, AGFG2, EIF5A2, OSBPL7, ADGRG3, GRHL1, ZNF275, PDE4DIP, PHC3

Column: pcbi.1010761.s009.xlsx-Endo_GEMs-V4736
Genes (25): CD209, TPP2, SUGP2, HOMER1, COL12A1, BRSK1, REXO1, ZNF680, LYRM9, PLEKHM1, KLRG1, CLEC4E, FICD, GPRC5A, GCNT4, TMEM80, TATDN2, ZNF318, TGFBR3L, PABPC1L, LGALS3, PPP1R14B, ARHGEF3, CD180, SOX17

Column: pcbi.1010761.s009.xlsx-Endo_GEMs-V4737
Genes (25): ITPR2, SPTY2D1, SIPA1L1, ATOSA, TMEM62, SESN1, GPAT3, JAK3, TBC1D2B, UBE2S, PDPR, CYBB, SLC43A2, GPNMB, ETFDH, AMIGO2, SLC30A1, HCAR2, KSR1, RUNX1T1, ADCY7, SGSM2, SFXN5, KIFC2, GAS7

Column: pcbi.1010761.s009.xlsx-Endo_GEMs-V4738
Genes (27): SDR42E2, CHIT1, LRIG2, CUL4B, HAGHL, G0S2, ZBTB7B, TSLIG3B, KIF21A, THBS2, MTMR11, ZNF74, MYOM2, COP1, CCL4L2, LLGL2, NAIP, ZFP62, SLC10A7, TTC39B, BTN3A3, SLC35A3, STRADB, MLYCD, ZNF566, SYNE3, CLOCK

Column: pcbi.1010761.s009.xlsx-Endo_GEMs-V4739
Genes (25): MBD6, SLC8B1, NACA2, IL4I1, ABCA1, PPP3CB, CLEC4E, UVRAG, TARBP1, ZNF397, GAS1, APOL3, CNNM2, ASB1, TACC3, XYLT1, TRAF1, MRTFB, RALGPS2, HMGCR, LYPD3, ST8SIA1, F3, BCKDHA, DENND1A

Column: pcbi.1010761.s009.xlsx-Endo_GEMs-V4740
Genes (22): PLAG1, HBA1, RBM10, TLR5, DIPK2A, AREG, PDK3, NR2F1, AKAP5, ARAP2, ATP2A3, COL15A1, MAN2A2, MRC1, TRAPPC2, GIMAP5, GABBR1, HENMT1, CDYL2, GPX3, EBF1, AQP3

Column: pcbi.1010761.s009.xlsx-Endo_GEMs-V4741
Genes (26): PIK3R3, MTHFSD, C19orf38, CLASP1, HK2, AURKB, GMIP, CBX4, CAPRIN2, FRAT2, ZNF552, FOXK2, LGALS7B, CEP120, FBXO38, FAM184A, ADPRH, ZNF780B, COXFA4L2, PRDX1, ZNF143, PPP1R12B, SELP, ABCA5, CEP250, ZBTB14

Column: pcbi.1010761.s009.xlsx-Endo_GEMs-V4742
Genes (26): SAP25, THAP1, GAS7, ZNF493, CRTAM, GOLGA8B, CCL19, STXBP6, ZDHHC2, PITPNM1, STRADA, TMSB15B, TNFRSF12A, DEPDC5, CPNE5, GPR35, TTF1, ABTB3, SOCS7, TMEM45A, KLF5, H2BC11, USP36, BRF1, RPA1, GPBAR1

Column: pcbi.1010761.s009.xlsx-Endo_GEMs-V4743
Genes (23): CAPG, OXR1, NSF, NCAM1, APOL2, GNLY, PFN2, SNN, CHIC1, ZNF225, FGFBP3, RAB21, KLRG1, VSIG1, AP5B1, DNAJC13, MSMP, EID2B, KRI1, RFX1, AMDHD2, CHMP7, ZNF564

Column: pcbi.1010761.s009.xlsx-Endo_GEMs-V4744
Genes (24): RAB29, RAD1, POSTN, TMEM156, EXOC8, XKR8, SPINK5, TEPSIN, SULT1A3, BCDIN3D, RAB12, TRIQK, NPAT, PABPC3, MZF1, ELF4, SMOX, RPS29, AFTPH, P2RX5, KREMEN2, NUDT17, SLC25A35, ZNF287

Column: pcbi.1010761.s009.xlsx-Endo_GEMs-V4745
Genes (24): OTUD1, BAZ2B, SUPT20H, ITGA9, ITGB2, SERPINE1, TRIB2, NVL, LIMS2, SATB1, ZNF77, IVL, JADE2, OLFM2, PPP1R3E, C12orf75, ADAMTS10, BCAS3, CALHM6, ZNF41, NTS, ARMH3, ACSL1, TMT1A

Column: pcbi.1010761.s009.xlsx-Endo_GEMs-V4746
Genes (26): FBXO33, ADARB1, MEOX1, APPL1, SPINT2, TK1, ASGR2, CXCL1, PARD6B, BRPF3, ULK4, ZHX3, UVSSA, RASGRP4, CACNB1, LAMA3, CSF2, BRWD3, TOX, FANCA, ABCA2, SF3B3, GCNT1, RABGEF1, TARS3, OSBPL7

Column: pcbi.1010761.s009.xlsx-Endo_GEMs-V4747
Genes (25): ANKHD1, OSBPL11, C1orf54, LRIG1, HBA2, C2, NUP160, GABPB2, SLC10A7, ZNF766, ADPRH, ATP6V0A1, IKZF4, ZNF518B, PITPNM1, TMEM158, ZNF395, TTC21A, SOS2, DBT, CA11, PAK1, TP53INP1, CNNM3, TAL1

Column: pcbi.1010761.s009.xlsx-Endo_GEMs-V4748
Genes (26): NBPF9, ZFYVE26, KIAA0513, MARCKSL1, SNRNP48, ZNF267, PTX3, ZNF467, PPBP, P2RX1, KLHDC7B, MRPL53, HGF, PI3, UBAP1L, ADNP2, FUT4, CDKN2AIP, GPD1L, DRAXIN, SFMBT2, NDST2, PAQR8, SLC7A5, ACTL8, GALT

Column: pcbi.1010761.s009.xlsx-Endo_GEMs-V4749
Genes (24): SDE2, P2RY11, ZKSCAN8, MAL, SF3B3, NUSAP1, PHF7, CENPM, TNFSF15, FDXACB1, ARSG, DENND2D, LRRC37B, CMC1, KCNE1, FILIP1L, AK9, UBR1, WASHC2C, KRT6C, ZNF26, ENPP2, NPC1, NPDC1

Column: pcbi.1010761.s009.xlsx-Endo_GEMs-V4750
Genes (21): ZBTB34, HARBI1, TMC5, ASB7, RBM33, TRAPPC5, KRT15, ERO1B, ENO2, ZNF77, SNAP47, BASP1, SLC22A15, ZNF561, GATD3, NTRK2, DUSP10, RMDN2, ZNF518A, BBC3, BCAS3

Column: pcbi.1010761.s009.xlsx-Endo_GEMs-V4751
Genes (27): DENND4B, TATDN2, TNFRSF10A, SNX9, PRICKLE4, FAM221A, ANXA1, RASSF7, CENPL, NIBAN2, PPIL2, CNNM3, BPIFB1, ZKSCAN3, HOXB2, POLR1F, PRCD, CEP192, HIF1AN, CACUL1, ZNF646, LYPLAL1, RBM12B, C1orf54, USP35, SLC4A7, MMP25

Column: pcbi.1010761.s009.xlsx-Endo_GEMs-V4752
Genes (25): KLHDC1, SRGAP3, MCTP2, ACADSB, CHML, GPR137B, DNAJB1, ZNF43, LRRC28, ZNF773, MAML3, MAP2K6, PTGES, MTA2, SMAD7, BCOR, PI4KB, UBN2, PAQR6, GCNT1, DERL3, CENPF, MPEG1, SPRR2D, ZFYVE28

Column: pcbi.1010761.s009.xlsx-Endo_GEMs-V4753
Genes (24): GCHFR, TAGLN, ABCA1, LRRC8D, FMO4, DPY19L3, ADPRH, GTF2H2C, ZNF317, AJM1, EPS8L1, NOL9, ACP6, FAP, MMP1, OSGIN2, VMAC, ZNF101, CD24, CPT1A, TP53INP2, ZFAT, COX18, PLXDC2

Column: pcbi.1010761.s009.xlsx-Endo_GEMs-V4754
Genes (27): ANO6, NIPAL3, TRPS1, TMEM164, KLRG1, CDC42EP4, ANTXR2, C2orf42, NPIPB4, TRIB1, THADA, NDE1, ZNF891, CXCR3, DKK1, GHRL, TTC33, PSME4, TNFRSF1B, YPEL1, ERCC6L2, PROSER3, FCMR, ETV2, OSCAR, CRISPLD2, IGSF22

Column: pcbi.1010761.s009.xlsx-Endo_GEMs-V4755
Genes (25): STXBP6, ZNF786, CWF19L2, ATP6V1E2, AP5Z1, XRN1, CXorf38, H2AC20, APOC1, COG1, NKAPD1, RBKS, SGF29, EIF3C, ZNF8, KCNJ2, SENP7, MFHAS1, ZNF91, ADPRM, ARID3B, ESCO1, BRAF, TMPRSS2, P2RY8

Column: pcbi.1010761.s009.xlsx-Endo_GEMs-V4756
Genes (26): HIF1AN, POLR3E, TCIM, BANP, IGFBP4, STIM1, SLC2A13, HEPHL1, LRRC25, BMF, RBM27, IGF2, AGGF1, ALS2, ERO1B, PRICKLE4, TLR5, SLC9B1, DRAXIN, SLC25A30, BEX5, ANKRD44, ZNF317, NAGA, IGSF8, IL17RA

Column: pcbi.1010761.s009.xlsx-Endo_GEMs-V4757
Genes (22): IL11RA, NBPF19, PIK3AP1, FYCO1, H2BC21, BRPF3, CD200R1, H4C5, ZDHHC2, TMEM170B, KLF16, LAMP3, CENPM, ZNF839, JMY, ATP5MGL, LIN7A, WDR7, CYP3A5, AP4E1, SH2D3A, RDH5

Column: pcbi.1010761.s009.xlsx-Endo_GEMs-V4758
Genes (25): TNFRSF11B, COLEC12, TMEM106A, NSMAF, SERPINI1, PATJ, TTL, HEY1, ZNF550, PPP1R16B, NLRC3, MT1E, CCL7, NOMO1, ZNF528, ACKR1, RAB9A, ZNF875, TPRG1, ZMAT1, DGCR8, RAB39B, ZMYM6, TPK1, CENPL

Column: pcbi.1010761.s009.xlsx-Endo_GEMs-V4759
Genes (25): FGD4, MICA, CBLB, DNHD1, CTSC, ADPRM, ARID3B, KRT6A, TM4SF1, DENND5A, VCPIP1, CCL21, LPCAT2, CSNK1G3, HBA2, PLPPR2, SERPINA1, ANO9, SCYL3, FAM53B, CCNB1, SMYD4, EPB42, N4BP2, CDK5R1

Column: pcbi.1010761.s009.xlsx-Endo_GEMs-V4760
Genes (25): CMTM4, LMO7, PHKA2, ZNF417, PROSER3, PFKFB3, SLC39A9, LYG2, CRADD, ALDH2, ARSB, H2BC21, METTL15, MCM3AP, ZNF254, ZNF333, OXNAD1, SAMD4A, HELZ, PRKCQ, FBXO31, RASGEF1B, GABPB2, CKAP2, RBM43

Column: pcbi.1010761.s009.xlsx-Endo_GEMs-V4761
Genes (25): MOAP1, LRBA, ARHGEF11, FAM184A, POFUT2, FAM110D, AFAP1L2, PPFIBP1, ZNF92, ZNF350, PIK3CG, MEOX1, VPS39, SCYL3, NR2F1, ZNF682, IRF4, ACAA2, LIPA, IDNK, ADAT2, RBM12B, TCEANC2, FXYD3, TULP4

Column: pcbi.1010761.s009.xlsx-Endo_GEMs-V4762
Genes (25): AGL, GTF2IRD2B, RARRES1, NIBAN1, MFAP5, GSPT2, EPG5, FASTKD5, MMD, SLAMF7, ALG6, EAF2, TYROBP, PCDH9, BLNK, ZBTB33, RAB11FIP4, WWC3, CD300C, CAV1, TXNDC16, SETD1A, CES4A, SLC7A5, DPEP2

Column: pcbi.1010761.s009.xlsx-Endo_GEMs-V4763
Genes (24): SPON2, KRT86, RELT, ST3GAL1, RNF125, XRRA1, MSC, SCAPER, ZNF417, CABP4, ZNF2, TAB3, EME2, GSAP, FBLN2, AEBP1, KLHL27, FAM228B, CENPW, KLHL26, ZNF879, IGSF8, ACE, ALG11

Column: pcbi.1010761.s009.xlsx-Endo_GEMs-V4764
Genes (26): NFATC2, FUT7, H4C16, ZNF641, TRIM59, MYL2, F8, INPP4B, TMEM131L, DMTF1, ABCD1, ZSCAN25, RBM43, PCDH1, RBP7, RNF41, MBD6, TIFA, NBPF15, TAFA2, HRH2, CCDC3, CRIP2, ARL8A, SDE2, ZSCAN16

Column: pcbi.1010761.s009.xlsx-Endo_GEMs-V4765
Genes (22): DST, ADM5, ZSWIM1, ZNF510, EGLN3, WBP1, KCTD13, HEMK1, PDZD8, SERPINF1, NBPF11, TRAPPC9, WARS1, GPD2, TMED8, USP10, RPS6KC1, HPGD, ZCCHC24, AKAP5, STK38, RNF135

Column: pcbi.1010761.s009.xlsx-Endo_GEMs-V4766
Genes (27): TMEM191C, LRIG2, DUSP16, ZC3H6, MAGT1, SCN1B, FANK1, BIRC3, SPOCK2, ATP6V0A2, CDH11, MMGT1, IFNG, BICRAL, SLC4A8, COL12A1, SDR42E2, KAT2B, FAM174B, GRN, ADAT2, CLEC2D, LYNX1, C2, SLC16A3, SLC2A13, SUSD1

Column: pcbi.1010761.s009.xlsx-Endo_GEMs-V4767
Genes (27): KLHL6, FXYD3, HSPB8, METTL15, ZNF707, RAD51D, PATZ1, FNDC3A, SYNC, MAU2, HAVCR2, ACACB, ZSCAN9, CUL4B, SLC25A45, BEX3, NAGA, KCTD13, FBXO46, ASCL2, GTPBP10, KRT6A, CRABP1, GSTA1, IKBKB, LYNX1, MYBL1

Column: pcbi.1010761.s009.xlsx-Endo_GEMs-V4768
Genes (27): CHRNA1, TENT5A, KLF12, ARL17A, PGAP1, NINJ2, HUS1B, FAM24B, KLK6, HUS1, PELI2, ERAP1, CXCL13, ZNF28, DUOXA2, CALHM6, RLN2, RABGEF1, TNFSF4, STRN, BCL9L, GTF2H2, CENPF, NBPF11, ASGR2, CARS2, PLEKHB1

Column: pcbi.1010761.s009.xlsx-Endo_GEMs-V4769
Genes (23): ANKH, LYRM9, PHLDA2, CIC, CEACAM1, SLC25A45, TNFRSF13B, ZSWIM6, SAMD8, IPMK, FBF1, THY1, IL12RB1, PLCG2, KBTBD3, COL7A1, L1TD1, HAS1, TMEM143, TCOF1, UGDH, GHRL, GADD45G

Column: pcbi.1010761.s009.xlsx-Endo_GEMs-V4770
Genes (25): SH2B1, LPCAT2, CACUL1, BCKDHA, GATA3, CA11, KDM4C, NBPF14, PRR4, ZKSCAN2, SETDB2, EPB42, RNASEL, ZNF410, WWP2, DTX3L, KYAT1, ARSG, ZNRF2, CNNM2, ZBTB39, ZNF589, AGGF1, FHOD1, MEOX1

Column: pcbi.1010761.s009.xlsx-Endo_GEMs-V4771
Genes (27): SOX18, INPP5B, PROCA1, ANKRD49, VPS52, NCF2, KAT8, S1PR3, PHF7, ZNF75A, ZNF615, CXCL8, ADIRF, GDPD1, COL6A3, FTH1, CD8B, IL4I1, ZMAT1, FABP5, NR2C1, CES4A, UBXN11, ARHGAP19, CLOCK, USP6, ADCY4

Column: pcbi.1010761.s009.xlsx-Endo_GEMs-V4772
Genes (28): LIF, NRG1, DMKN, DCLRE1C, CXCL17, RLN1, USP18, GMEB2, SLC25A38, RND3, DPP4, TCEANC, TOR4A, PRKCB, RBKS, PTAFR, LRP3, MZF1, IL4I1, PLAU, ERCC6L2, RBL1, MTA2, ZNF641, WDR27, SNX20, TRAPPC11, ZNF333

Column: pcbi.1010761.s009.xlsx-Endo_GEMs-V4773
Genes (27): SLC25A53, NECTIN4, GAS7, TMEM120B, TRAF6, IL9R, ZNF879, BEX5, N4BP2, SGK3, AP1S3, PLCE1, BTK, C1QB, ZNF445, AMPD2, IRAK2, SELENOP, TRPM2, ERCC5, AK9, TADA2B, AHNAK2, PGAP1, ZFAND4, DNMT3A, HELQ

Column: pcbi.1010761.s009.xlsx-Endo_GEMs-V4774
Genes (27): CDKN2D, TRAPPC2, ENPP2, DCAF5, NLRC3, SCX, MME, MTMR4, SMYD4, NINJ2, MZB1, SGSM1, DPT, ERMP1, IL26, TMT1A, RAB20, SLC23A2, CSGALNACT1, PRKAR2B, GALC, RHBDD1, BBS9, SERPINI1, TAS2R14, POLG2, DPEP2

Column: pcbi.1010761.s009.xlsx-Endo_GEMs-V4775
Genes (23): ITGA2, FRY, VIRMA, MMP1, KLRC2, ARK2C, GK, RHOV, TREM2, CCL13, ERCC5, RCBTB1, ZNF141, OPRL1, SLC35E1, DCP1A, PPP1R14A, SERAC1, MAP7D3, ANKRD27, CSTB, DNAJC27, ARMCX5

Column: pcbi.1010761.s009.xlsx-Endo_GEMs-V4776
Genes (28): ZNF329, IFIT3, SORD, SERPINE2, HACD4, TRAPPC14, EPG5, OMA1, ADGRL2, IL6R, STAG3, VPS9D1, FAM53B, FASLG, BCL2L1, ULK2, RAMP3, BTK, ATF3, CLMN, ARHGAP19, MTF1, SUPT3H, ADNP2, DMXL1, ZNF236, LYPLAL1, PAQR3

Column: pcbi.1010761.s009.xlsx-Endo_GEMs-V4777
Genes (26): MFSD8, MYO15B, SATB1, RGS9, KLF8, EML2, LRIG1, ZNF7, SERPINF1, APBB3, ZBTB26, MAN2B2, ZNF708, PER1, NCOA1, MPZL2, ZDHHC17, CA5B, HINFP, PAGE2, PILRA, ARHGEF6, APOBEC3C, DAPL1, SH3YL1, MMP25

Column: pcbi.1010761.s009.xlsx-Endo_GEMs-V4778
Genes (28): SLAMF7, GSTP1, MNMIP1, LRP2BP, UCHL1, ADCK1, STMN3, MAGIX, ZNF280B, ZBTB18, CD5, BLM, XCL1, RAB37, CD79B, PLXNA3, RMND5A, ELF4, NQO1, RASSF2, KLF11, BPGM, RBM26, PRR5L, FOXO4, NAPEPLD, OAS2, DEPP1

Column: pcbi.1010761.s009.xlsx-Endo_GEMs-V4779
Genes (23): DENND1B, AQR, PAFAH2, EPHA4, TSPAN2, PIP5K1B, ZC3H8, GAB2, NDOR1, ARHGEF9, TIMD4, DZIP3, PLCG1, CPA5, USP6, EGFL7, FCN1, BCL2A1, RELCH, ARHGAP26, TOP3A, CD59, GJB6

Column: pcbi.1010761.s009.xlsx-Endo_GEMs-V4780
Genes (28): RAB11FIP2, CHST15, CLCA2, APAF1, ALDH1A3, IFITM1, CCN1, DENND10, CCNT1, ITPKB, PITPNM1, ACSS1, TMOD1, NPC2, ZNF773, STEAP2, KBTBD2, NAIF1, FUT7, IFITM10, PARP16, SH2B2, C2, MLKL, MYD88, EML3, TTC13, CD38

Column: pcbi.1010761.s009.xlsx-Endo_GEMs-V4781
Genes (23): ZNF793, MMP11, PDP2, RNASEL, BAHD1, INHBA, FUCA1, CTSL, S100B, NOL4L, LPIN2, CLEC4A, PURA, PREX1, DHX34, TRMT2B, MICAL2, IL12RB2, P2RY8, TREM2, RALGDS, ITGA6, FMO4

Column: pcbi.1010761.s009.xlsx-Endo_GEMs-V4782
Genes (23): CDKN1A, CUL4B, TMOD1, HLX, ZNF783, TTC32, HOXD9, GCC1, EPG5, CHRNE, TMEM65, NLRP1, LYPD2, RELL2, PLPP3, SPMIP4, DHFR2, U2AF1L4, TNFSF12, HDIP1, SNX22, ARHGEF9, ZFYVE28
